Paper: PMC10579792
Gene lists read by software from the paper's tables and supplementary files (Rummagene). Names were converted to human gene symbols, whatever the organism studied; row order is not kept.

Column: Table_3.xlsx-All_genes-All_Genes_results_table_provides_the_fold-change_values_for_each_signature_used_to_generate_the_Figure_3_lower_part
Caption: Click here for additional data file
Genes (740): CXCL6, JAG2, SLC1A5, TNFRSF25, CXCL2, COL4A5, MTOR, IRF5, B2M, MKI67, MAGEA12, EPM2AIP1, JAG1, C1QB, DUSP2, CDC20, ICAM2, RELB, VEGFC, CDH1, VEGFA, CD48, BRIP1, C5AR1, TREM1, ITPK1, LILRB4, SBNO2, IL34, BIRC5, CD40LG, IFNGR2, MSH2, LAG3, TNFSF12, TNFRSF8, DPP4, GPR160, P4HA2, P4HA1, CD84, HDC, NFKBIE, RAD51, SIGLEC5, CD79B, COMP, DLL1, TGFBR1, CTAG1B, CD79A, ITGAM, FCGR1A, IFI6, BNIP3L, TNFRSF17, DIPK2B, LAMA1, IL2RA, ICAM5, KIF2C, IFIT1, COL17A1, RPTOR, OAS2, LDHA, HLA-DPA1, CCNA1, CDH2, CD44, ICAM1, KRAS, CD3G, CLEC5A, HDAC3, TRAT1, IFITM2, HERC6, F2RL1, MSH6, TAPBPL, CD8B, NGFR, TNFRSF1B, INHBA, CLEC4E, BRD3, DDB2, CSF2, TBX21, API5, STING1, RIPK1, CXCL11, TNFRSF14, CXCR3, GLUD1, FOXP3, SIRPB2, DEFB134, GPC4, SLC2A1, SELE, BRCA2, FLT1, CD5, CD4, KAT2B, CXCL1, CNTFR, IL11RA, TWIST2, LY9, EGFR, NT5E, TNFRSF10D, TP53, FCN1, MS4A4A, VTCN1, CD74, CDKN2A, IL10RA, SELL, BLK, PTEN, ROR2, PTGER4, IRF3, STC1, IL11, CD274, CD7, MICB, ITGA2, ADM, C7, SGK1, BNIP3, PSMB10, APOL6, ICAM3, CD14, GBP4, SIGLEC1, IFI35, FPR1, SPRY4, MAGEA1, PPARGC1B, CCL19, CST2, TNFRSF18, FBP1, WDR76, IL22RA1, OLR1, CEP55, PDCD1, MXI1, BAD, GIMAP4, PVRIG, TSLP, GZMK, FZD9, ACVR1C, MS4A1, IKBKG, CD69, CYBB, NCAM1, CXCL14, NFIL3, IL2RG, CDC25C, WNT2, PKM, MMP1, SFRP1, TNFRSF10C, CSF3R, MARCO, IL21R, FSTL3, ADORA2A, NOS2, IL15, CD40, COL6A3, VCAN, TWF1, SAMD9, KLRD1, MELK, OAS1, IFIT3, CCL21, TNFRSF1A, TNFRSF10B, LAMB3, SNCA, SLC16A1, IL4, ITGB8, HLA-DPB1, MAML2, CD70, MYC, TYMS, PMS2, COL5A1, CD86, CSF2RB, ANGPTL4, SFRP4, CXCL3, RPL7A, CHUK, IRF4, RRM2, CXCL9, SH2D1A, SOX2, FGF13, CD2, VCAM1, TNFAIP3, P2RY13, CD247, CCNO, NCR1, ARNT2, GAS1, PF4, PARP9, SOCS1, IL7R, MYCT1, CENPF, CD209, TGFB2, TNFRSF4, MX1, TNKS, RNLS, KIT, PROM1, MAGEC2, CCL4, CCND2, IHH, ERBB2, TNFRSF9, RPS6KB1, ANGPT2, TLR2, CD19, CD3E, PDGFA, TRAF1, TNFSF9, TNFSF10, CCR2, CEBPB, HLA-B, MMRN2, TAP1, GBP2, SLC7A5, EGF, FUT4, CCL22, PALMD, ITGAV, SERPINA1, IL18, CD68, GZMH, FPR3, NECTIN2, APH1B, RAD51C, TNFSF18, ULBP2, PFKM, PTPRC, MAP3K12, IFI16, GLUL, TCL1A, GZMB, A2M, DLL4, FOSL1, LAIR1, CD6, IL6R, CCL2, EOMES, FAM124B, PIK3R1, CASP3, CD47, MGMT, BBS1, HLA-DQA2, TLR4, CCL14, SRP54, IL24, WNT2B, HLA-DOB, PTCD2, TNFRSF11A, EXO1, IFNAR1, CD1C, IL12RB2, BCAT1, LILRB2, DUSP5, NF1, HMGB1, ENO1, GLI1, PIK3CD, PSMB5, CDK6, FGF9, CCL8, IL2, CCL18, TNFAIP6, CSF1R, FCRL2, MAPK10, LAMC2, STAT2, TIE1, CTSS, KIR3DL2, RPL23, IFNGR1, IDO1, SERPINH1, THBD, ERO1A, GNLY, KIR3DL1, IL2RB, PTPN11, GOT2, FCGR2A, RSAD2, TICAM1, TMEM140, FGFR1, CD80, WNT3A, HSD11B1, SLAMF7, TPM1, CTSW, PVR, RICTOR, NOTCH2, C2, NOTCH1, TLR8, HES1, LIF, MET, TNFRSF11B, MS4A6A, NFKB2, VSIR, ITGAX, CDKN2B, HLA-DQA1, CTNNB1, HDAC4, ZC3H12A, HLA-DRB1, BAX, CD96, TYMP, IL1A, PRKCA, ICOS, MICA, HLA-DRA, PIAS4, CCR5, S100A9, PDGFRB, CEACAM3, NKG7, HDAC5, IL16, COL11A2, ITGB3, SNAI1, LILRA3, LILRA5, MYD88, MRC1, HLA-DOA, GZMA, C1QA, JAK3, AXL, CCL13, IL10, TLR9, LCK, STAT1, RELA, ELOB, BATF3, WNT10A, GMIP, MFNG, LY96, TAP2, CCL5, AXIN1, GOT1, IRF1, FYN, UBE2C, EZH2, NID2, FLNB, PC, PCK2, SIGLEC8, CXCL12, BTLA, PRR5, HELLS, LDHB, AQP9, TNFSF8, ALDOA, NECTIN1, RORC, CD163, HLA-C, GHR, CXCR6, FAS, GLS, ITGA4, IFNG, PDK1, DEPTOR, SREBF1, TNFSF13, NLRC5, SIRPA, PSMB8, AKT1, NFATC2, APLNR, ROCK1, ZAP70, PLA1A, WNT5A, RAD50, TAF3, CDH11, PSMB9, HLA-E, IL18R1, CCR4, PGPEP1, VHL, CXCL13, CES3, PRLR, IFIH1, PIK3R5, NFKB1, FAP, TIGIT, CPA3, KLRK1, TPI1, VEGFB, TNFSF4, WNT7B, CCL20, IER3, REN, PIK3CA, ARG1, BCL2, BMP2, FCGR2B, DKK1, CX3CR1, SOX10, MAGEC1, C5, HLA-DMA, NFKBIA, NOD2, CXCL5, BBC3, TBXAS1, HLA-DRB5, HLA-DMB, BAMBI, HIF1A, TGFB1, JAK2, PLOD2, MS4A2, STAT3, ARID1A, SHC2, PLA2G2A, IRF2, SAMSN1, SMAD5, MMP9, FADD, HDAC11, SPIB, CDKN1A, HCK, WNT4, WNT5B, HK1, CSF3, IL6, PNOC, CCNB1, IL1R2, HNF1A, IL32, TLR5, MAGEB2, ENTPD1, TLR1, BIRC3, PRKACB, TCF3, PDCD1LG2, CASP1, COL11A1, LGALS9, ATM, TGFBR2, NBN, IL17A, H2AX, RBL2, PARP4, BLM, RASAL1, UBE2T, CXCL8, IGF2R, IL1B, LRRC32, GIMAP6, CD276, BRD4, IFT70A, BCL6B, ISG15, CXCL10, ESR1, LTB, HLA-A, OLFML2B, EDN1, APC, MAGEA4, IFITM1, PTGS2, DUSP1, KLRB1, CXCR4, COXFA4L2, SLC11A1, S100A12, PRKAA2, LTBP1, PPARG, CD27, CLEC14A, PECAM1, CD38, GBP1, CSF1, ALDOC, FZD8, CGAS, KIR2DL3, ADGRE1, THY1, CD36, DNMT1, CDKN1C, IFI27, PARP12, HMGA1, MLH1, ROBO4, EIF2B4, GPSM3, CBLC, PRKX, SMAP1, PIK3R2, CMKLR1, DAB2, CDK2, MAP3K7, THBS1, CCNE1, CASP8, PDZK1IP1, AREG, STAT4, TAPBP, TLR7, HLA-F, HRAS, MAP3K8, EIF4EBP1, BRCA1, TLR3, ANGPT1, FASLG, ITGA1, BCL2L1, IFNA1, ARG2, LILRA1, IFIT2, PDGFB, CRABP2, IL1RN, FCAR, GNG4, PRF1, TDO2, EPCAM, ATF3, CLEC7A, LOXL2, FANCA, ITGB2, CDH5, RIPK3, SELP, NLRP3, ID4, WNT11, EGR1, MRE11, TNFSF13B, FGF18, MFGE8, RIPK2, LYZ, E2F3, CCND1, NFAM1, CASP9, CXCR2, TWIST1, RB1, UBA7, EIF2AK2, ITGA6, NRAS, CXCL16, ITGAE, TNF, IRF8, CX3CL1, JAK1, ITGAL, SPP1, CD3D, PIK3CG, BID, NEIL1, IRF7, CD300A, SOX11, SYK, HLA-DQB1, CTLA4, MLANA, ZEB1, CD58, TRIM21, SFXN1, RUNX3, RELN, MAP3K5, CD28, EIF5AL1, IKBKB, CD244, DTX4, CCND3, RASGRF1, PFKFB3, KDR, IRF9, OASL, FCGRT, ICOSLG, TGFB3, TREM2, ZEB2, ANLN, ADAM12, HAVCR2, MMP7, SERPINB5, HEY1, GZMM, CCL7, HK2, DTX3L, OTOA, CD8A, APOE, OAS3, POLD1, S100A8, IL33

Column: Table_3.xlsx-STRING_BRCA1mut_and_BRCA1met-27_genes_down-regulated
Caption: Click here for additional data file
Genes (53): MKI67, DLL1, HLA-DQA1, BRCA2, KIR3DL2, BNIP3L, CXCL11, GBP1, CDC25C, CRABP2, ITGA1, E2F3, PTPN11, ITGA6, HNF1A, IHH, PF4, PDGFA, CDKN1A, BCL2, TNFRSF10C, CXCL10, OASL, HELLS, CDC20, MRE11, IGF2R, BAMBI, FGF9, COL17A1, BMP2, DEFB134, IRF7, TNFRSF10D, FAM124B, STC1, PPARGC1B, EZH2, KIF2C, IL6R, PLA1A, CENPF, UBE2C, MAPK10, ICAM5, GLI1, HMGA1, RSAD2, MLANA, DKK1, CD40, EIF2AK2, UBE2T

Column: Table_3.xlsx-STRING_BRCA1mut-13_genes_down-regulated
Caption: Click here for additional data file
Genes (58): IFIH1, IL1A, IL1R2, ADORA2A, SAMSN1, SAMD9, CD48, HLA-DQB1, WDR76, SPP1, ARG2, TREM2, ITGAV, H2AX, IFNAR1, CD47, FYN, IFI16, WNT5B, DEPTOR, CCL13, CSF1R, IFIT1, ARNT2, SLC11A1, A2M, MAGEA4, HLA-DRA, TYMS, CCL18, PARP9, PIK3CA, PARP12, IL15, MELK, TNFRSF11A, TAP2, BIRC5, DTX3L, SERPINB5, CSF1, SFXN1, CASP9, PVR, BRIP1, HLA-DRB1, IFIT2, MX1, HLA-DPB1, IFIT3, RAD51, OLR1, C2, MSH2, ALDOA, RRM2, CLEC5A, RIPK2

Column: Table_3.xlsx-STRING_BRCA1met-73_genes_down-regulated
Caption: Click here for additional data file
Genes (84): MGMT, PPARG, CD44, TBX21, CCL22, IL6, DIPK2B, BATF3, BAX, CEP55, AREG, TWIST1, TGFB3, CDH5, ICOSLG, CSF3, IRF2, TGFB2, ANLN, CPA3, NT5E, BBC3, APLNR, FANCA, FAS, EXO1, C5, IL22RA1, OLFML2B, IKBKB, DLL4, CLEC14A, IFNA1, EGFR, DAB2, TNFRSF10B, ZEB1, DDB2, SNAI1, TWIST2, CXCL16, MAGEA1, NCR1, HEY1, NGFR, VTCN1, TLR4, CDH11, TWF1, TNFRSF11B, ITGA2, SERPINA1, BID, KIT, SOX10, FZD9, PTGS2, S100A12, PROM1, REN, CCL14, BRCA1, CXCR2, CD36, SELE, DTX4, RPL23, SMAD5, THBD, IL33, MS4A2, SNCA, MET, CXCL14, VEGFB, CEACAM3, EIF5AL1, TSLP, IL4, GHR, TNFRSF18, CSF2, GNG4, HIF1A
